Paper: PMC10713187
Source: Rummagene, which extracts columns of genes from supplementary tables. Genes are given as human symbols even where the study used another organism, and not in the table's order.

Column: medi-102-e36552.nxml--Gene
Caption: to search for relevant miRNAs and improve the understanding of gene expression regulation (Table **1**)  A summary of miRNAs that regulate hub genesICAM1SELLCD44CD40CCR7CXCL8CD19CCL4CD274IL7RIL1B
Genes (11): CD40 SELL CXCL8 IL7R IL1B CCR7 CD274 CD19 ICAM1 CCL4 CD44
